Source: Rummagene, which extracts columns of genes from supplementary tables. Genes are given as human symbols even where the study used another organism, and not in the table's order.

Genes (1682): AAGAB, AAMP, AAR2, AARS1, AARSD1, AASDHPPT, ABCB1, ABCE1, ABCF3, ABHD14B, ABHD3, ABI1, ABITRAM, ABL1, ACACA, ACADS, ACAP2, ACAT2, ACBD3, ACBD6, ACLY, ACO1, ACOT7, ACP1, ACSM3, ACTG1, ACTN4, ACTR10, ACTR1A, ACTR1B, ACY1, ADD1, ADD2, ADGRF5, ADH5, ADI1, ADISSP, ADPRS, ADRM1, ADSL, ADSS2, AFDN, AFG2A, AGAP3, AGFG1, AGL, AHCY, AHSA1, AIDA, AIMP1, AIMP2, AIP, AK1, AKAP9, AKR1A1, AKR1C1, AKT1, AKT1S1, AKT2, ALDH16A1, ALDH1A1, ALDH1A2, ALDH2, ALDOA, ALDOC, ALKBH7, ALKBH8, AMPD2, ANAPC1, ANAPC10, ANAPC16, ANAPC4, ANAPC5, ANK1, ANKHD1, ANKMY2, ANKZF1, ANP32A, ANP32B, ANXA1, ANXA3, AP2A2, AP5B1, APEH, API5, APIP, APOBEC3B, APOBEC3C, APRT, ARAP1, ARCN1, ARF4, ARFGAP1, ARFGAP2, ARFIP1, ARFIP2, ARHGAP1, ARHGAP6, ARHGDIA, ARHGEF7, ARIH1, ARIH2, ARL3, ARMC6, ARMCX3, ARNT, ASF1B, ASL, ASMTL, ASNS, ASPM, ASPSCR1, ATF7, ATG16L1, ATG2A, ATG3, ATG4A, ATG4B, ATIC, ATOX1, ATP6V1A, ATP6V1B2, ATP6V1C1, ATP6V1D, ATP6V1F, ATP6V1H, ATXN10, ATXN3, BABAM1, BACH1, BAG4, BAG5, BAG6, BAIAP2, BBS9, BCAT1, BCCIP, BET1, BHLHE40, BICD2, BID, BIRC6, BKGD, BLMH, BLOC1S3, BLOC1S5, BLVRA, BLVRB, BMP2K, BOLA2B, BPNT1, BRAP, BRAT1, BRD8, BRK1, BROX, BST2, BTAF1, BTF3, BTF3L4, BUB3, BUD23, BZW1, BZW2, C11orf68, C17orf75, C19orf25, C1orf52, C9orf78, CA2, CAB39, CABIN1, CACUL1, CACYBP, CAD, CALB1, CALU, CAMSAP1, CAND1, CAPN1, CAPN2, CAPN7, CAPNS1, CAPZA2, CARHSP1, CARM1, CARS1, CASP10, CASP2, CASP3, CASP6, CAST, CBFA2T3, CBLL1, CBR4, CBS, CC2D1B, CCAR1, CCAR2, CCDC25, CCDC43, CCDC50, CCDC6, CCDC88A, CCDC97, CCNA2, CCNB1, CCNH, CCT2, CCT3, CCT4, CCT5, CCT6A, CCT7, CCT8, CD2AP, CDC123, CDC16, CDC20, CDC26, CDC27, CDC37, CDC42BPA, CDC42BPB, CDC45, CDC7, CDK1, CDK2, CDK4, CDK5, CDK5RAP1, CDK6, CDK7, CDV3, CDYL, CEP170, CEP20, CEP43, CERT1, CFL1, CFL2, CHAC2, CHD1L, CHD7, CHEK1, CHML, CHMP2A, CHMP4A, CHMP4B, CHMP5, CHORDC1, CHTF18, CHURC1, CIAO2B, CIAO3, CIAPIN1, CIP2A, CIT, CKB, CKS1B, CKS2, CLASP1, CLASP2, CLIC1, CLIC2, CLIP1, CLNS1A, CLP1, CLUH, CMAS, CMBL, CMC2, CMIP, CMPK1, CMTR1, CNBP, CNDP2, CNN2, COA4, COG1, COG6, COMMD10, COMMD2, COMMD4, COPB1, COPG2, COPS2, COPS3, COPS4, COPS5, COPS6, COPS7A, COPS7B, COPS8, COPZ1, CORO1B, CORO1C, COTL1, CPM, CPNE3, CPNE8, CPOX, CPPED1, CPSF2, CPSF3, CPSF6, CPSF7, CREBBP, CRIPT, CRKL, CRLF3, CROT, CRYZ, CRYZL1, CSDE1, CSE1L, CSTB, CSTF1, CSTF2, CSTF3, CTH, CTNND1, CTPS1, CTPS2, CTSH, CTSL, CTTN, CTU1, CUL1, CUL2, CUL4B, CUL5, CUTA, CUTC, CWF19L1, CYB5R4, CYFIP1, CYRIA, CYRIB, CZIB, DAZAP1, DBF4, DBN1, DBNL, DBR1, DCAF7, DCK, DCPH1, DCPS, DCTD, DCTN1, DCTN2, DCTN5, DCTN6, DCTPP1, DCUN1D1, DCUN1D5, DDI2, DDT, DDX19A, DDX42, DDX46, DEF6, DENR, DERA, DERPC, DFFA, DHFR, DHPS, DHRS13, DHRS2, DHTKD1, DHX16, DHX29, DHX32, DHX38, DHX40, DIABLO, DIAPH1, DIAPH3, DICER1, DIP2B, DIS3, DLGAP4, DLGAP5, DMD, DNAAF5, DNAJA1, DNAJA2, DNAJB1, DNAJC1, DNAJC12, DNAJC2, DNAJC7, DNAJC8, DNPEP, DNPH1, DOHH, DPH2, DPP3, DPP9, DRG2, DSTN, DTD1, DTL, DTNBP1, DUS1L, DUS2, DUS3L, DUSP3, DUT, DYNC1H1, DYNC1I2, DYNC1LI1, DYNC1LI2, DYNLL2, DYNLRB1, DYNLT1, ECD, ECE1, ECI2, ECM1, ECPAS, EDF1, EEA1, EEF1B2, EEF1D, EEF1G, EEF2, EEF2K, EFL1, EGLN1, EHBP1L1, EHD1, EHD2, EHD4, EIF1, EIF1AD, EIF1AX, EIF2A, EIF2B1, EIF2B2, EIF2B3, EIF2D, EIF2S3, EIF3G, EIF3I, EIF3J, EIF4A1, EIF4B, EIF4E, EIF4G1, EIF4G2, EIF4G3, EIF4H, EIF5, EIF5A, EIPR1, ELAC2, ELAPOR2, ELF2, ELOB, ELOC, ELOF1, ELP1, ELP2, ELP3, ELP6, EMC8, EML2, EML3, EML4, ENDOG, ENGASE, ENO1, ENO2, ENSA, EPB41L2, EPHX2, EPN1, EPPK1, EPRS1, EPS15, EPS15L1, ERAP1, ERCC2, ERCC6L, ERI3, ESD, ESS2, ETF1, ETNK1, EXOC1, EXOC2, EXOC6, EXOC7, EXOC8, EZR, FABP5, FADD, FAF1, FAH, FAHD2A, FAHD2B, FAM114A2, FAM120B, FAM50A, FAM91A1, FANCI, FARS2, FASN, FBXL12, FBXL18, FBXO11, FBXO30, FBXO7, FDX1, FDXR, FERMT3, FHL3, FHOD1, FIRRM, FKBP14, FKBP1A, FKBP3, FKBP4, FKBP5, FKBP7, FLAD1, FLCN, FLNA, FLNB, FLNC, FN3K, FN3KRP, FNTA, FOXK1, FOXK2, FRA10AC1, FSCN1, FTO, FUBP1, FXR2, G6PD, GABPA, GALE, GALK1, GALK2, GAPDH, GAPVD1, GARS1, GART, GBE1, GCC2, GCFC2, GCLM, GCN1, GDI1, GDI2, GEMIN6, GET3, GET4, GFPT1, GFUS, GGCT, GID8, GINS1, GINS2, GINS3, GLMN, GLO1, GLRX2, GLRX3, GLUL, GMDS, GMFG, GMNN, GMPPA, GMPPB, GMPR2, GMPS, GNA11, GNL1, GNPDA1, GNPNAT1, GON4L, GON7, GOT1, GPAT3, GPHN, GPI, GPKOW, GPN1, GPN2, GPS1, GRAMD1A, GRB2, GSE1, GSK3A, GSK3B, GSPT1, GSPT2, GSR, GSS, GSTO1, GSTP1, GTF2E1, GTF2E2, GTF3C5, GTSF1, GUK1, GYG1, HARS1, HAT1, HAUS5, HAUS6, HBA2, HBE1, HBG1, HBZ, HDAC6, HDDC2, HDGF, HDHD2, HEATR3, HEATR5B, HEBP2, HECTD3, HEMGN, HERC2, HERC4, HEXIM1, HGH1, HGS, HIF1AN, HIKESHI, HINT1, HMBOX1, HMBS, HMCES, HMGN5, HMMR, HOMER3, HPF1, HPRT1, HS1BP3, HSF1, HSP90AA1, HSP90AB1, HSPA14, HSPA1B, HSPA4, HSPA4L, HSPA8, HSPB1, HSPBP1, HSPH1, HTATIP2, HUS1, HUWE1, HYPK, IARS1, ICAM2, IDE, IDH1, IFITM3, IFT25, IGBP1, IGF2BP2, IKBKG, ILKAP, IMPA1, IMPDH1, IMPDH2, INF2, ING3, INO80C, INPPL1, IPO11, IPO4, IPO5, IPO7, IPO8, IPO9, IREB2, IRF2BP1, IRF2BP2, IRF3, IRGQ, ISG15, ISOC1, ISYNA1, ITCH, ITGAV, ITPA, IVNS1ABP, JMJD6, JPT1, JPT2, JUP, KARS1, KATNB1, KBTBD4, KDM3A, KDM3B, KDM5B, KDM5C, KHSRP, KIDINS220, KIF11, KIF15, KIF1B, KIF20A, KIF21A, KIF2C, KIF3B, KIF5B, KIFBP, KLC1, KLC2, KLC4, KLHDC4, KLHL22, KMT2D, KNL1, KNSTRN, KPNA2, KPNB1, KRT18, KTI12, KYNU, LAP3, LARS1, LASP1, LDB1, LDHA, LDHB, LGALS1, LIG1, LIMA1, LIMD2, LIMS1, LIN54, LRBA, LRRC40, LRRC47, LRSAM1, LSM1, LSM12, LSM2, LSM4, LSM8, LSR, LTA4H, LTN1, LUC7L, LUC7L2, LYPLA1, LYPLA2, LYRM7, LZIC, MAD1L1, MAD2L1, MAEA, MAGEB2, MAGEC1, MAGED2, MAGI1, MAP1A, MAP1B, MAP2K1, MAP2K2, MAP2K7, MAP3K7, MAP4, MAPK1, MAPK15, MAPK1IP1L, MAPK3, MAPK9, MAPKAPK2, MAPKAPK3, MAPRE1, MAPRE2, MARCKS, MAT2A, MAT2B, MBNL1, MCM10, MCRIP1, MCRIP2, MCTS1, MDH1, MDK, MED15, MED19, MED20, MED27, MELK, MEMO1, METAP2, METTL1, METTL13, METTL16, METTL18, METTL26, METTL3, MICAL2, MICALL1, MID1IP1, MIDEAS, MIER1, MIF, MIF4GD, MIMS2, MINPP1, MIOS, MKLN1, MLF2, MLH1, MLX, MMS19, MOB1A, MON2, MORC3, MORF4L2, MOV10, MPI, MPP1, MRE11, MRI1, MRPL10, MSH2, MSH6, MSI2, MSTO1, MTA3, MTHFD1, MTHFR, MTHFS, MTMR2, MTMR6, MTPN, MTR, MTRR, MVB12A, MVD, MYH10, MYL4, MYO18A, MYO1C, MYO1D, MYO6, MZT2A, N4BP1, NAA10, NAA15, NAA25, NAA35, NAA40, NAA50, NACA, NADK, NAE1, NAF1, NAMPT, NANS, NAP1L1, NAP1L4, NAPRT, NARF, NARS1, NASP, NAT1, NAXE, NBEAL2, NBN, NCAPD2, NCAPG, NCAPH, NCDN, NCK1, NCKAP1, NCOA2, NCOA6, NCOR1, NDRG3, NECAP2, NEDD1, NEDD4, NEK7, NEK9, NELFA, NELFB, NELFCD, NELFE, NES, NET1, NEU3, NFKB2, NGLY1, NHLRC2, NIT1, NLE1, NLN, NME1, NME2, NME7, NMRAL1, NMT1, NNMT, NOB1, NOCT, NOSIP, NPEPPS, NPLOC4, NQO1, NQO2, NR2C2AP, NR2F2, NRBP1, NRDC, NSFL1C, NSL1, NT5C, NT5C3B, NT5DC1, NTAQ1, NTMT1, NUB1, NUBP1, NUDC, NUDCD1, NUDCD2, NUDT1, NUDT15, NUDT21, NUDT3, NUDT4, NUDT5, NUDT9, NUF2, NUMB, NUP214, NUTF2, NXT1, OCRL, OGA, OGFOD1, OGFR, OLA1, OPLAH, OSBP, OSBPL2, OSBPL3, OSBPL9, OSGEP, OTUB1, OTUD4, OTUD6B, OTULIN, OVCA2, OXLD1, OXR1, P4HA2, PAAF1, PACS1, PAFAH1B1, PAFAH1B2, PAFAH1B3, PAGE5, PAICS, PAIP1, PAK2, PANK4, PANX1, PAPOLA, PAPSS1, PARG, PARK7, PARVB, PAXX, PBDC1, PBK, PBX2, PC, PCBP1, PCBP2, PCCB, PCIF1, PCMT1, PCNA, PCNP, PCYT1A, PCYT2, PDAP1, PDCD10, PDCD2L, PDCD5, PDCD6IP, PDCL3, PDLIM1, PDLIM5, PDLIM7, PDPK1, PDXK, PDXP, PEA15, PEBP1, PEPD, PEX1, PEX19, PFAS, PFDN1, PFDN2, PFDN4, PFDN5, PFDN6, PFKFB2, PFKFB3, PFKM, PFKP, PFN1, PGAM1, PGD, PGK1, PGLS, PGM2, PGM3, PGP, PHAX, PHF19, PHKG2, PHPT1, PICALM, PIEZO1, PIGA, PIH1D1, PIK3CB, PIK3R2, PIN1, PIN4, PIP4K2A, PIP4K2C, PITHD1, PITPNB, PKM, PKN1, PKP3, PLA2G4A, PLAA, PLCB3, PLCL1, PLEKHF1, PLIN2, PLIN3, PLK1, PLS1, PMF1, PMM2, PMS2, PNO1, PNP, PNPO, POLA1, POLA2, POLD3, POLE, POLE2, POLR2D, POLR2M, POLR3A, POLR3B, POLR3C, POLR3D, POLR3E, POLR3F, POT1, PPA1, PPAT, PPIA, PPID, PPIL2, PPIL4, PPIP5K2, PPM1A, PPM1B, PPM1G, PPME1, PPP1R12A, PPP1R12C, PPP1R14B, PPP1R2, PPP1R7, PPP1R8, PPP2CA, PPP2CB, PPP2R1A, PPP2R1B, PPP2R2A, PPP2R5A, PPP2R5C, PPP2R5D, PPP4C, PPP4R1, PPP4R2, PPP4R3A, PPP4R3B, PPP5C, PPP6R2, PPP6R3, PPT2, PPWD1, PRAME, PRDX1, PRDX2, PRDX6, PREP, PREPL, PRIM1, PRIM2, PRKAB1, PRKAG1, PRKAR1A, PRKCI, PRKD2, PRMT1, PRMT3, PRMT5, PRMT7, PRPF39, PRPS1, PRPS2, PRPSAP1, PRPSAP2, PRRC2B, PRRC2C, PSAT1, PSEN1, PSMA1, PSMA2, PSMA3, PSMA4, PSMA5, PSMA6, PSMA7, PSMB1, PSMB2, PSMB3, PSMB4, PSMB5, PSMB7, PSMC1, PSMC2, PSMC3, PSMC3IP, PSMC4, PSMC5, PSMC6, PSMD1, PSMD10, PSMD11, PSMD12, PSMD13, PSMD14, PSMD2, PSMD3, PSMD4, PSMD5, PSMD6, PSMD7, PSMD8, PSMD9, PSME1, PSME2, PSME3, PSME4, PSMG1, PSMG2, PSMG3, PSPH, PTBP3, PTER, PTGES3, PTGR2, PTK2, PTMA, PTP4A2, PTPA, PTPN11, PTPN12, PTPN23, PTPRF, PTRHD1, PUF60, PUS7, PUS7L, PWP1, PYCR3, PYGB, PYROXD1, QARS1, QDPR, QKI, QNG1, QPRT, QRICH1, RAB3GAP1, RAB3GAP2, RAB6D, RABEPK, RABGGTA, RABGGTB, RAC1, RAD23A, RAD23B, RAD50, RAD51, RAD51C, RAI14, RALA, RAN, RANBP1, RANBP3, RANBP9, RAP1GDS1, RAPGEF6, RARS1, RASA1, RAVER1, RBBP7, RBM12, RBM22, RBM27, RBM42, RCC2, RCN3, RDH10, RDX, REL, RELA, REXO2, RFWD3, RGS10, RIC8A, RICTOR, RIOK1, RIOK2, RIOK3, RIOX2, RIPK1, RMND5A, RNASEH1, RNASEH2A, RNF10, RNF113A, RNF114, RNF115, RNF123, RNF126, RNF138, RNF169, RNF2, RNF20, RNF213, RNF214, RNF40, RNF7, RNPEP, RO60, ROCK2, RPAP1, RPAP3, RPE, RPIA, RPP30, RPP38, RPP40, RPRD2, RPS6KB1, RRAS, RRM1, RRM2, RSRC2, RSU1, RTN4RL2, S100A1, SAAL1, SACK1A, SACK1D, SAE1, SAGE1, SAMD4B, SAMSN1, SAR1A, SAR1B, SARS1, SASS6, SATB2, SBDS, SBNO1, SCAF8, SCYL1, SCYL2, SDE2, SDF2L1, SDF4, SDSL, SEC23B, SEC23IP, SEC24A, SEC24B, SEC24C, SEC31A, SELENOI, SEPHS1, SEPHS2, SEPTIN11, SEPTIN2, SEPTIN5, SEPTIN6, SEPTIN7, SEPTIN9, SERPINB1, SERPINB6, SERPINB9, SERPINH1, SET, SETD3, SETDB1, SF1, SGMS1, SGTA, SH3BGRL, SH3BGRL3, SH3BP1, SH3GL1, SH3GLB1, SHC1, SHKBP1, SHTN1, SIK3, SIRAL1, SIRT6, SKA1, SKA3, SLC12A2, SLC25A33, SLC4A1AP, SLK, SLX9, SMAP2, SMC2, SMC4, SMG1, SMG8, SMG9, SMIM8, SMS, SMYD5, SNAP29, SNAPIN, SNF8, SNRPD1, SNX12, SNX2, SNX3, SNX4, SNX5, SNX6, SNX9, SOCS2, SOD1, SORBS1, SORD, SPAG5, SPAG9, SPARC, SPAST, SPC24, SPC25, SPTA1, SPTAN1, SPTBN1, SPTLC2, SRI, SRM, SRP54, SSB, SSBP3, SSNA1, SSU72, SSX2IP, ST13, STAM2, STAMBP, STAT1, STAT2, STAT3, STAT5A, STAT5B, STIP1, STK24, STK3, STK38, STMN1, STRADA, STRAP, STUB1, STX2, STXBP1, STXBP4, STXBP5, SUGP1, SUGT1, SUMO2, SUMO3, SUPT5H, SURF2, SYAP1, TAB1, TACC1, TACC3, TAF10, TAF2, TAGLN2, TALDO1, TARS1, TATDN1, TAX1BP3, TBC1D13, TBC1D22A, TBC1D23, TBC1D24, TBC1D4, TBCA, TBCB, TBCD, TBCE, TBPL1, TCEA1, TCERG1, TCF25, TCP1, TELO2, TEPSIN, TES, TFDP2, TFG, TFPI, TGFB1, TGM2, THADA, THG1L, THNSL1, THOC3, THOP1, THUMPD1, THUMPD3, TIA1, TIAL1, TIMELESS, TIMM8A, TIMP1, TIPRL, TJP1, TK1, TKFC, TKT, TLE3, TLK2, TLN1, TMA7, TMED8, TMOD3, TMSB4X, TNIK, TNPO1, TNPO3, TOMM34, TP53BP1, TP53BP2, TP53RK, TPD52L2, TPI1, TPM3, TPM4, TPMT, TPP2, TPRKB, TPT1, TPX2, TRADD, TRAF2, TRAF6, TRAFD1, TRAPPC12, TRAPPC2L, TRAPPC8, TRIM11, TRIM21, TRIM5, TRIM65, TRIM66, TRIP10, TRIP13, TRIP6, TRIR, TRIT1, TRMT1, TRMT112, TRMT13, TRMT5, TRPV2, TSC22D4, TSEN15, TSN, TSNAX, TSR1, TSR3, TSSC4, TTC1, TTC27, TTC4, TTC5, TTC9C, TTI1, TTI2, TTK, TTLL12, TTN, TUBA1B, TUBA4A, TUBB, TUBB2A, TUBB4A, TUBB4B, TUBB6, TUBB8, TUT1, TUT7, TWF2, TWSG1, TXLNA, TXLNG, TXN, TXNDC17, TXNL1, TXNRD1, TYMS, UAP1, UAP1L1, UBA1, UBA2, UBA3, UBA6, UBAC1, UBAP2, UBAP2L, UBE2A, UBE2D4, UBE2E1, UBE2G1, UBE2I, UBE2K, UBE2L3, UBE2N, UBE2O, UBE2Q1, UBE2S, UBE2V1, UBE2V2, UBE2Z, UBE3A, UBE4B, UBFD1, UBL4A, UBLCP1, UBQLN2, UBQLN4, UBR2, UBR4, UBR5, UBR7, UBXN1, UBXN6, UBXN7, UCHL3, UCHL5, UCK2, UFC1, UFM1, UGDH, UGP2, UNC45A, UROD, USP14, USP15, USP19, USP22, USP24, USP28, USP32, USP47, USP48, USP5, USP7, VARS1, VASP, VBP1, VCL, VCP, VCPIP1, VIM, VIPAS39, VPS25, VPS28, VPS33A, VPS33B, VPS36, VPS4A, VPS50, VPS51, VPS52, VPS53, VTA1, VWDE, WAC, WARS1, WASHC2A, WDCP, WDHD1, WDR1, WDR24, WDR26, WDR4, WDR44, WDR45B, WDR48, WDR59, WDR62, WDR77, WEE1, WIPI1, WIPI2, WNK1, WRAP53, WRAP73, XPNPEP1, XPO1, XPO5, XPO6, XPO7, XPOT, XPR1, YARS1, YJU2, YKT6, YLPM1, YRDC, YTHDF2, YWHAB, YWHAE, YWHAH, YWHAQ, YWHAZ, ZC3H15, ZC3HC1, ZFAND1, ZFYVE21, ZGPAT, ZNF106, ZNF195, ZNF207, ZNF280A, ZNF385A, ZNF595, ZNF672, ZNHIT2, ZNHIT6, ZNRD2, ZPR1
Column: 41598_2026_35675_MOESM3_ESM.xlsx-Up-regulated_in_HL60R-Gene_Name

Genes (1553): AAAS, AARS2, ABCB10, ABCB7, ABCD1, ABCD3, ABHD10, ABHD11, ABHD12, ABHD13, ABHD17B, ACAA1, ACAA2, ACAD10, ACAD8, ACAD9, ACADM, ACADSB, ACAP1, ACIN1, ACO2, ACOT1, ACOT8, ACOX3, ACSF3, ACSL1, ACSL3, ACSL4, ACSS1, ADAM10, ADAM15, ADAM17, ADAM9, ADARB1, ADGRA2, ADGRE2, ADGRE5, ADNP, ADPGK, AFG1L, AFG3L2, AGA, AGK, AGPAT3, AGPAT5, AGPS, AGTRAP, AHCTF1, AK4, AKAP1, AKAP17A, ALDH1L2, ALDH3A2, ALDH4A1, ALDH5A1, ALG1, ALG10B, ALG11, ALG2, ALG3, ALG5, ALG9, ALOX5, ALS2, ANKLE2, ANKRD27, ANKRD44, ANO6, ANPEP, ANXA11, ANXA4, ANXA5, ANXA6, ANXA7, APLP2, APMAP, APOBR, APOOL, APP, APTX, ARFRP1, ARGLU1, ARHGAP15, ARHGAP25, ARHGAP4, ARHGAP45, ARHGDIB, ARHGEF40, ARHGEF6, ARID4A, ARL6IP1, ARL6IP4, ARL6IP5, ARL8A, ARL8B, ARPC1A, ARPC5L, ARRB2, ARSB, ASAH1, ASPH, ASRGL1, ASS1, ATAD1, ATAD2, ATAD2B, ATAD5, ATL2, ATL3, ATP11A, ATP11B, ATP13A1, ATP13A3, ATP1A1, ATP1B3, ATP2A2, ATP2A3, ATP2B1, ATP2B4, ATP2C1, ATP5F1A, ATP5F1B, ATP5F1C, ATP5ME, ATP5MF, ATP5MG, ATP5MJ, ATP5MK, ATP5PB, ATP5PD, ATP5PF, ATP5PO, ATP6AP1, ATP6V0A2, ATP6V0C, ATP6V0D2, ATRN, ATRX, AUH, AZU1, B2M, B3GAT3, B3GNT2, B4GALT1, BACC1, BAK1, BARD1, BAX, BAZ1A, BAZ1B, BCAT2, BCKDHA, BCKDHB, BCKDK, BCL2L11, BCLAF1, BDH1, BLOC1S2, BNIP1, BPNT2, BRCA1, BRD1, BRD2, BRD3, BRI3BP, BRIX1, BRMS1, BRPF1, BSG, BSN, BUD13, C15orf61, C2CD5, C4orf33, C6orf120, CALCOCO2, CALR, CAMK2G, CANX, CAPG, CARD19, CARD9, CARS2, CASK, CAT, CBX4, CCDC127, CCDC134, CCDC90B, CCM2, CCP110, CCPG1, CD109, CD151, CD180, CD33, CD44, CD46, CD58, CD63, CD68, CD70, CD81, CD82, CD99, CDC40, CDC50A, CDCA7, CDCA8, CDIPT, CDK13, CDK5RAP3, CEBPA, CEBPB, CEBPZ, CELF2, CENPC, CENPO, CENPP, CENPQ, CEP192, CEP350, CEP55, CEP78, CEPT1, CERS2, CES1, CFAP20, CFD, CGAS, CGGBP1, CHAMP1, CHCHD3, CHCHD6, CHD2, CHD8, CHI3L1, CHID1, CHLSN, CHMP6, CHPF2, CHST11, CHST9, CHTOP, CIB1, CKAP2, CKAP2L, CLCN7, CLDND1, CLEC11A, CLN3, CLN6, CLPP, CLPX, CLTCL1, CMC1, CMSS1, CNIH4, CNPY2, CNPY3, COL1A2, COL23A1, COL2A1, COLGALT1, COMMD5, COQ4, COQ5, COQ6, COQ7, COQ8A, COQ9, CORO1A, COX14, COX5B, COX6B1, COX6C, COX7A2, COXFA4, CPD, CPNE1, CPNE2, CPQ, CPT1A, CR1, CRACR2A, CREB1, CRELD2, CRNKL1, CRYBG1, CSNK1G1, CSNK1G2, CTBS, CTCF, CTDP1, CTR9, CTSA, CTSD, CTSG, CUX1, CXCR4, CXXC1, CYB561D2, CYB5A, CYB5B, CYB5R1, CYB5R3, CYBA, CYBB, CYBRD1, CYP20A1, CYP51A1, DAD1, DAGLB, DBT, DCAKD, DCP1A, DDOST, DDRGK1, DDX23, DDX28, DDX31, DDX47, DDX51, DDX54, DECR2, DEGS1, DEK, DENND3, DERL1, DGAT1, DGKZ, DHCR24, DHCR7, DHRS7, DHRS7B, DHX35, DIPK2A, DMAC1, DMAC2, DMAC2L, DNAJA3, DNAJB11, DNAJB12, DNAJC13, DNAJC16, DNAJC19, DNAJC3, DNAJC5, DNMT3A, DNTTIP1, DOCK2, DOCK8, DPM1, DPP7, DPY19L1, DPYSL2, DUSP11, EBP, ECH1, ECHS1, ECI1, EDEM1, EDEM2, EDEM3, EEFSEC, EEPD1, EFCAB14, EHMT2, EI24, ELANE, ELF1, ELL, ELMO1, ELOVL1, ELOVL5, EMILIN2, ENDOD1, ENTPD1, ERCC5, ERG28, ERGIC2, ERGIC3, ERH, ERLEC1, ERLIN1, ERMP1, ERN1, ERO1A, ERP29, ESCO2, ESYT1, ESYT2, ETFB, ETFDH, ETHE1, ETV6, EVI2B, FABP1, FADS1, FADS2, FAF2, FAHD1, FAM111A, FAM120A, FAM133B, FAM162A, FAM234A, FAM32A, FAM3C, FAM76B, FAR1, FAR2, FAU, FBL, FBXL19, FBXL20, FBXL4, FBXL6, FBXO28, FCGR1A, FCGR2C, FCGRT, FDFT1, FIBP, FIS1, FLT3, FMNL1, FN1, FNDC3A, FNDC3B, FRG1, FRRS1, FUCA1, FUNDC2, FURIN, FUT4, FXN, FYN, G6PC3, GABARAP, GADD45GIP1, GALNT1, GALNT6, GALNT7, GATD3, GATM, GBA1, GCA, GCLC, GDAP1, GDAP2, GFI1, GFM2, GGT1, GGT7, GHDC, GLG1, GLIPR1, GLIPR2, GLMP, GLT8D1, GLUD1, GLYR1, GM2A, GMIP, GNA13, GNA14, GNA15, GNAI2, GNAI3, GNAQ, GNAS, GNB1, GNB2, GNB4, GNG10, GNG5, GNL2, GNPTG, GNS, GOLGA7, GOLGB1, GOLIM4, GOLT1B, GPAA1, GPAT4, GPD1L, GPD2, GPR108, GPR180, GPT2, GPX1, GRAMD4, GRK6, GRN, GRPEL1, GSTA3, GSTK1, GSTM3, GTF2H4, GUF1, H1-10, H1-2, H1-3, H1-4, H1-5, H2AC19, H2AX, H2AZ2, H2BC13, H2BC21, H3-7, H3C13, H4C16, H6PD, HACD3, HACL1, HACL2, HADH, HADHA, HADHB, HARS2, HCLS1, HDGFL2, HDHD5, HECA, HERC5, HERPUD2, HEXA, HIBADH, HIRIP3, HLA-A, HLA-B, HLA-C, HLA-E, HM13, HMGB2, HMGB3, HMGCL, HMGN1, HMGXB4, HNRNPAB, HNRNPC, HNRNPU, HNRNPUL2, HP1BP3, HPDL, HS2ST1, HSD17B11, HSD17B12, HSD17B4, HSD17B7, HSP90B1, HSPA13, HSPA5, HSPD1, HSPE1, HVCN1, IBTK, ICOSLG, IDH2, IDH3A, IDH3B, IDH3G, IER3IP1, IFI16, IFI30, IFNGR1, IGF2R, IHO1, IKBIP, IKZF1, IMMT, IMPACT, ING5, INPP5A, INPP5D, INSR, INTS1, INTS15, INTS2, INTS4, INTS5, INTS8, IRAG2, ISG20L2, ITFG2, ITGA4, ITGA5, ITGAL, ITGAM, ITGB1, ITGB2, ITGB3BP, ITM2C, ITPR1, ITPRIP, IWS1, JAGN1, JAK1, JARID2, JMJD4, KAT7, KCNAB2, KCNN4, KDELR2, KDM4A, KDM5A, KDSR, KGD4, KIAA0930, KIAA2013, KIF23, KLF13, KRAS, KRI1, KRR1, KRTCAP2, KYAT3, L2HGDH, LACTB, LAIR1, LAMP1, LAMP2, LAMTOR1, LAMTOR2, LAMTOR5, LAPTM5, LARP1, LAT2, LBR, LCLAT1, LEMD2, LEMD3, LETMD1, LGALS3, LGALS9, LIAS, LMAN2, LMAN2L, LMBR1, LMBRD1, LMBRD2, LMF2, LMNB2, LNPEP, LNPK, LONP1, LPCAT2, LPCAT3, LPXN, LRPAP1, LRPPRC, LRRC8C, LRRC8D, LSS, LTBR, LY75, LYN, M6PR, MACROD1, MACROH2A1, MAD2L1BP, MAGT1, MAIP1, MAN1B1, MAN2A1, MAN2A2, MAN2B1, MAN2B2, MANBA, MANF, MARCHF5, MARS2, MAU2, MBD1, MBOAT7, MBTPS2, MCAT, MCCC1, MCM3AP, MCOLN1, MCRS1, MCU, MCUB, MDH2, ME2, MEAF6, MECP2, MECR, METAP1D, METTL17, METTL9, MFF, MFN2, MFSD12, MGAT1, MGAT2, MGRN1, MGST1, MGST2, MGST3, MIA2, MIA3, MICAL1, MICU1, MICU2, MIMS1, MIPEP, MIS18A, MIS18BP1, MKRN2, MLEC, MLYCD, MMAB, MMS22L, MMUT, MNDA, MOGS, MOSPD2, MOSPD3, MPC2, MPG, MPHOSPH8, MPO, MR1, MRC2, MRM2, MRPL1, MRPL11, MRPL13, MRPL14, MRPL15, MRPL16, MRPL17, MRPL18, MRPL19, MRPL2, MRPL20, MRPL21, MRPL22, MRPL23, MRPL24, MRPL27, MRPL28, MRPL3, MRPL30, MRPL32, MRPL33, MRPL37, MRPL38, MRPL39, MRPL4, MRPL41, MRPL42, MRPL43, MRPL44, MRPL45, MRPL47, MRPL49, MRPL50, MRPL51, MRPL52, MRPL54, MRPL55, MRPL57, MRPL58, MRPL9, MRPS12, MRPS14, MRPS16, MRPS18A, MRPS21, MRPS24, MRPS27, MRPS30, MRPS31, MRPS33, MRPS35, MRPS6, MRRF, MSL1, MSL2, MSMO1, MSRA, MT-ATP6, MT-ATP8, MT-CO1, MT-ND1, MT-ND4, MT-ND5, MTCH1, MTDH, MTF2, MTFP1, MTFR1L, MTG1, MTHFD2, MTIF3, MTRF1, MTRF1L, MTX1, MTX2, MYADM, MYCBP2, MYL1, MYO1F, MYO1G, NADK2, NAGA, NAGPA, NARS2, NAT10, NCBP3, NCEH1, NCF4, NCKAP1L, NCLN, NDUFA1, NDUFA10, NDUFA11, NDUFA12, NDUFA13, NDUFA5, NDUFA8, NDUFA9, NDUFAB1, NDUFAF4, NDUFB1, NDUFB10, NDUFB11, NDUFB3, NDUFB4, NDUFB5, NDUFB6, NDUFB7, NDUFB8, NDUFB9, NDUFC2, NDUFS2, NDUFS4, NDUFS5, NDUFS7, NDUFS8, NDUFV1, NEMP1, NEU1, NFATC1, NFATC2, NFXL1, NHLRC3, NIBAN1, NINJ1, NIPBL, NIPSNAP1, NIPSNAP2, NIPSNAP3A, NKAP, NKAPD1, NKTR, NME3, NME6, NMNAT1, NNT, NOC2L, NOC3L, NOL8, NOLC1, NOMO1, NOMO2, NOP2, NOP53, NOP56, NOP58, NOP9, NOTCH1, NPC1, NPM1, NPTN, NRAS, NRP1, NSD2, NSD3, NSDHL, NSF, NSUN5, NUCB2, NUCLEOLIN, NUDT19, NUDT6, NUP155, NUP210, NUP35, NUP50, NUP98, NXT2, OCIAD1, OGDH, OGFOD3, OPA1, ORC1, ORM1, OS9, OSBPL1A, OSBPL5, OSBPL8, OSGEPL1, OSTC, OSTM1, OTULINL, OXA1L, P2RX4, P4HB, PAF1, PAG1, PAM16, PARL, PARP2, PARVG, PBRM1, PBXIP1, PCNT, PCYOX1L, PDCD11, PDCD7, PDE12, PDE3B, PDF, PDHA1, PDHB, PDHX, PDIA5, PDK1, PDP1, PDPR, PDS5A, PDS5B, PDSS2, PECAM1, PEMT, PET100, PEX11B, PEX16, PEX3, PGS1, PHB2, PHF14, PHF2, PHF8, PHIP, PI4K2A, PIGG, PIGK, PIGO, PIGS, PIGT, PIGU, PIGX, PIK3AP1, PIK3CD, PIP4P1, PLA2G15, PLA2G7, PLAU, PLAUR, PLD1, PLOD3, PLPP1, PLSCR1, PLXNB2, PLXND1, PM20D2, PML, PNKD, PNKP, PNN, PNPLA6, PNPLA8, POC1A, POFUT1, POFUT2, POGLUT1, POGZ, POLDIP3, POLR1A, POLR1B, POLR1E, POLR1F, POLR1H, POMK, PON2, POR, PPA2, PPIG, PRAM1, PRCP, PRDX3, PREX1, PRG2, PRKCD, PRKCSH, PRNP, PRPF8, PRR12, PRTN3, PSAP, PTDSS1, PTGFRN, PTGR3, PTPMT1, PTPN6, PTPN7, PTPN9, PTPRA, PTPRE, PTPRJ, PTRH1, PTTG1IP, PUM2, PUM3, PUS1, PWWP3A, PXK, PXMP2, PYGL, QPCTL, QSOX1, QSOX2, RAB10, RAB12, RAB14, RAB21, RAB24, RAB27A, RAB29, RAB2B, RAB31, RAB32, RAB3A, RAB3D, RAB43, RAB44, RAB4A, RAB4B, RAB5B, RAB5C, RAB5IF, RAB6A, RAB6B, RAB7A, RAB7B, RAB8A, RAB8B, RABAC1, RABEP2, RAC2, RACGAP1, RAD21, RALGAPA2, RALY, RAP1A, RAP2B, RARS2, RASA2, RASA3, RASGRP2, RBM15B, RBM3, RBMS1, RBMX2, RBMXL1, RBPJ, RCC1L, RCE1, RCN1, RCN2, REEP4, REEP5, REPIN1, RETREG3, RETSAT, REXO4, RFC1, RFT1, RFTN1, RGN, RGPD3, RHBDD2, RHOT1, RLF, RMND1, RNASET2, RNF121, RNF139, RNF149, RNF24, RNPS1, RP2, RP9, RPF1, RPL10, RPL10A, RPL11, RPL12, RPL13, RPL13A, RPL14, RPL15, RPL17, RPL18, RPL18A, RPL19, RPL21, RPL24, RPL26, RPL26L1, RPL27, RPL27A, RPL3, RPL30, RPL34, RPL35, RPL36, RPL38, RPL4, RPL6, RPL7A, RPN1, RPN2, RPS11, RPS12, RPS13, RPS14, RPS16, RPS18, RPS19, RPS2, RPS23, RPS25, RPS26, RPS27L, RPS29, RPS3, RPS3A, RPS8, RPS9, RRBP1, RRP1, RRP12, RRP7A, RRS1, RSBN1, RSBN1L, RSF1, RSL1D1, RSRC1, RTN3, RTN4, RUNX1, S100A10, S100A4, S100A9, S100P, SACM1L, SAMD1, SAMHD1, SAMM50, SAP30, SBF1, SCAMP1, SCAMP2, SCAMP4, SCARB1, SCARB2, SCCPDH, SCD, SCO2, SCP2, SCPEP1, SDCBP, SDF2, SDHB, SDHD, SDR39U1, SEC11A, SEC11C, SEC22A, SEC22B, SEC61B, SEC63, SEL1L, SELENOF, SELENOH, SELENOS, SELENOT, SENP3, SERINC1, SERPINB2, SFT2D2, SFXN2, SFXN3, SFXN4, SGPL1, SH3KBP1, SHMT2, SHPRH, SIGLEC6, SIGMAR1, SIRT5, SIRT7, SKIC2, SKIC3, SLC12A9, SLC15A4, SLC16A1, SLC16A10, SLC16A3, SLC1A3, SLC1A4, SLC23A2, SLC25A10, SLC25A12, SLC25A19, SLC25A22, SLC25A24, SLC25A29, SLC25A3, SLC25A44, SLC25A5, SLC25A51, SLC25A6, SLC26A2, SLC26A6, SLC27A1, SLC27A2, SLC27A3, SLC29A1, SLC29A2, SLC2A3, SLC30A1, SLC30A6, SLC30A7, SLC33A1, SLC35A3, SLC35B2, SLC35E1, SLC35F2, SLC36A1, SLC37A4, SLC38A10, SLC38A2, SLC38A5, SLC39A10, SLC39A11, SLC39A8, SLC3A2, SLC43A1, SLC43A3, SLC44A1, SLC4A7, SLC61A1, SLC66A2, SLC71A2, SLC75A1, SLC7A1, SLC7A11, SLC7A5, SLC9A1, SLIRP, SLMAP, SMARCA2, SMARCA5, SMARCC2, SMC1A, SMC3, SMIM20, SMPD4, SNIP1, SNRNP40, SNRPE, SNTB1, SNX13, SNX14, SOD2, SORL1, SP100, SPCS1, SPCS2, SPCS3, SPEN, SPG21, SPG7, SPIN4, SPN, SPNS1, SPP2, SPRYD4, SPRYD7, SPTLC1, SQOR, SQSTM1, SRP9, SRPRA, SRPRB, SRRM1, SRSF3, SRSF4, SRSF6, SRSF7, SSR3, SSRP1, ST3GAL1, STAG1, STAG2, STAG3, STARD3, STARD3NL, STEAP3, STIM1, STING1, STK10, STK11IP, STOM, STOML2, STT3A, STT3B, STX12, STX4, STX7, STX8, STXBP3, SUB1, SUCLA2, SUCLG1, SUCLG2, SUN2, SUPT16H, SUPV3L1, SURF1, SURF4, SUV39H1, SUZ12, SWAP70, SYF2, SYK, SYNCRIP, SYNE3, SYNJ2BP, SYPL1, SYTL1, SYVN1, TADA2B, TAF4, TAFAZZIN, TAP1, TASOR, TAX1BP1, TBC1D2B, TBL2, TBXAS1, TCF20, TCIRG1, TCTN3, TDRD7, TECR, TENT4B, TERF2, TESC, TEX264, TFAM, TFIP11, TFR2, TFRC, TGFBR1, TGOLN2, THAP11, THAP4, THEM6, THEMIS2, THRAP3, TIMM17B, TIMM22, TIMM50, TIMM9, TIMMDC1, TLR2, TM2D2, TM2D3, TM7SF3, TM9SF1, TM9SF2, TM9SF3, TM9SF4, TMBIM1, TMBIM6, TMC8, TMCO1, TMED1, TMED10, TMED2, TMED3, TMED4, TMED5, TMED9, TMEM109, TMEM11, TMEM129, TMEM135, TMEM138, TMEM147, TMEM165, TMEM167A, TMEM168, TMEM181, TMEM205, TMEM214, TMEM219, TMEM222, TMEM245, TMEM259, TMEM33, TMEM41B, TMEM43, TMEM50B, TMEM59, TMEM65, TMEM68, TMEM87B, TMEM97, TMEM9B, TMF1, TMLHE, TMPPE, TMT1A, TMT1B, TMUB2, TMX1, TMX2, TMX3, TMX4, TNFRSF1B, TOMM20, TOMM22, TOMM40, TOMM40L, TOMM5, TOMM70, TOP1, TOP2B, TOR1A, TOR1AIP1, TOR1B, TOR2A, TOR3A, TOR4A, TPCN1, TPRG1L, TRA2A, TRABD, TRAM2, TRIM26, TRIM4, TRIM41, TRIP12, TRMU, TRUB1, TSPAN14, TSPO, TST, TTC13, TTC17, TTC7A, TUBGCP3, TWNK, TXNDC11, TYROBP, UBAC2, UBE2J1, UBTF, UBXN4, UFL1, UGGT1, UHRF1, UHRF2, UNC13D, UNC93B1, UNG, UNK, UQCC1, UQCC2, UQCC3, UQCC4, UQCR10, UQCRB, UQCRC2, UQCRFS1, URB2, USF1, USP36, UTP23, UTRN, UXS1, VAMP7, VAMP8, VAV1, VDAC3, VEZF1, VEZT, VKORC1L1, VPS37A, VWA8, WDR46, WDR81, WDR89, WDR91, WWOX, WWP2, XPC, XXYLT1, YBX3, YIPF3, YIPF4, ZBTB44, ZBTB7A, ZBTB7B, ZCCHC3, ZCCHC7, ZDHHC13, ZDHHC20, ZDHHC24, ZDHHC3, ZDHHC6, ZEB2, ZFP62, ZMPSTE24, ZNF146, ZNF148, ZNF184, ZNF22, ZNF24, ZNF280C, ZNF292, ZNF384, ZNF451, ZNF460, ZNF512, ZNF629, ZNF644, ZNF646, ZNF668, ZNF740, ZNF787, ZSCAN20
Column: 41598_2026_35675_MOESM3_ESM.xlsx-Down-regulated_in_HL60R-Gene_Name

Paper: PMC12873124
